Gene lists read by software from the paper's tables and supplementary files (Rummagene). Names were converted to human gene symbols, whatever the organism studied; row order is not kept.

Genes (8): DLD, HADHA, DUT, CTPS1, CNDP2, CBS, ECH1, GMDS
Column: 12964_2024_1913_MOESM1_ESM.pdf-1-Unnamed_0

Genes (6): NLN, NUDT1, MIEN1, IKBKG, ICAM1, HADHB
Column: 12964_2024_1913_MOESM1_ESM.pdf-2-Gene_name_s

Genes (6): UBA52, SUMO1, TMED2, PM20D2, PITRM1, SDHB
Column: 12964_2024_1913_MOESM1_ESM.pdf-9-Unnamed_0

Genes (6): TUBA1C, TRIP13, TUBB, TMED10, TMED9, TUBA1B
Column: 12964_2024_1913_MOESM1_ESM.pdf-10-Gene_name_s

Paper: PMC11558866
